Paper: PMC11420088
Gene lists read by software from the paper's tables and supplementary files (Rummagene). Names were converted to human gene symbols, whatever the organism studied; row order is not kept.

Column: 41380_2024_2538_MOESM1_ESM.docx-0-Gene_name
Genes (29): CAT, CRYAB, CYCS, DNM1L, GFAP, GJA1, GLUL, GRIN1, HIF1A, HTR1A, HTR2A, HTR2B, HTR2C, HTR3A, KCNJ10, MAP1LC3A, MFN1, NRF1, OPA1, PPARGC1A, RHOU, S100B, SIRT1, SLC1A2, SOD2, TFAM, TRPV1, VDAC1, VDAC2
